Paper: PMC3130335
Source: Rummagene, which extracts columns of genes from supplementary tables. Genes are given as human symbols even where the study used another organism, and not in the table's order.

Column: v1.xml-Table_1-Gene_symbol
Genes (6): EGFR IGF1R IRS1 IRS2 PIK3CD RAF1
